Gene lists read by software from the paper's tables and supplementary files (Rummagene). Names were converted to human gene symbols, whatever the organism studied; row order is not kept.

Genes (21): ALKBH5, ATG12, ATG3, ATG4A, ATG5, ATG7, ATG9A, BECN1, FTH1, FTO, MAP1LC3A, METTL14, METTL3, METTL4, NCOA4, WTAP, YTHDC1, YTHDC2, YTHDF1, YTHDF2, YTHDF3
Column: mmc1.docx-0-Antibodies
Caption: Multimedia component 1

Genes (16): ALKBH5, ATG12, ATG16L1, ATG3, ATG4A, ATG5, ATG7, ATG9A, BECN1, FTO, GAPDH, METTL14, METTL3, METTL4, SQSTM1, WTAP
Column: mmc1.docx-1-Genes
Caption: Multimedia component 1

Paper: PMC10749285
